Gene lists read by software from the paper's tables and supplementary files (Rummagene). Names were converted to human gene symbols, whatever the organism studied; row order is not kept.

Genes (27): JAM3 HMOX1 TREM1 TNFSF12 SPI1 PSTPIP1 ADIPOQ WAS CASP4 GDF6 TLR6 PDGFB NLRP6 RAC2 RNF135 TYMP OAS1 PROCR SCN5A MAP3K7 IL1R1 CFTR VDR TGFA LY86 TNFAIP3 SCT
Column: Table_2.DOCX-3-gene
Caption: The RNA_seq profiles (FPKM) of 169 GBM samples and their clinicopathological data (**Supplementary Table 1**)  Click here for additional data file

Paper: PMC9165649
